Paper: PMC9677099
Gene lists read by software from the paper's tables and supplementary files (Rummagene). Names were converted to human gene symbols, whatever the organism studied; row order is not kept.

Column: fncel-16-1013745.nxml--Unnamed_1
Caption: RPS15A, RPS13, DDX52, NOP58, SKIV2L2, and WDR43 (Figure 6). Based on the GeneCards database, **Table 1**  Details of the hub genesRPS11UTP25RPS15APRS13DDX52NOP58SKIV2L2WDR43
Genes (7): RPS11, DDX52, NOP58, RPS15A, MTREX, UTP25, WDR43
